Gene lists read by software from the paper's tables and supplementary files (Rummagene). Names were converted to human gene symbols, whatever the organism studied; row order is not kept.

Genes (27): BARD1, GAPDH, HERC2, HUWE1, KDM1B, METTL3, MID1, MYCBP2, PRKN, RNF113A, SALL1, SYVN1, TLR1, TLR10, TLR2, TLR3, TLR4, TLR5, TLR6, TLR7, TLR8, TLR9, TRIM21, TRIM28, TRIM41, UBR5, YTHDF1
Column: mmc1.docx-1-Primer_name

Genes (22): BARD1, HERC2, HUWE1, KDM1B, MID1, MYCBP2, RNF113A, SALL1, SYVN1, TLR1, TLR10, TLR2, TLR3, TLR4, TLR5, TLR6, TLR7, TLR8, TRIM21, TRIM28, TRIM41, UBR5
Column: mmc2.xlsx-Sheet1-Unnamed_0

Paper: PMC11061751
